Paper: PMC7841439 (part 3 of 4)
Gene lists read by software from the paper's tables and supplementary files (Rummagene). Names were converted to human gene symbols, whatever the organism studied; row order is not kept.

Column: Table_6.XLS-Sheet1-genes
Caption: 622 genes were upregulated expression, and 643 genes were downregulated expression (Figure 3B and **Supplementary File 6**)  The genes list of scatter plot of DEGs between HD and HN chicken in the fat  Click here for additional data file
Genes (1446): CDK15, COL6A3, PCDH15, PLPPR5, STC2, SULT1C3, VWA1, NTN1, CENPK, GSTA3, PAPSS2, DRD3, CRYGN, GTSF1, RTN4R, EN1, GAB3, CYP4V2, CKS1B, TK1, MYBPC2, DSP, SMURF2, GRB10, TUBA4A, POLN, DIAPH3, SH2D1B, LHX5, MYL4, NWD2, LCN8, SCD, FOXC2, CLCN4, PM20D2, DENND2D, VSNL1, OLFML2B, APC2, TMEM200A, TAFA5, WFIKKN2, CRISPLD2, WDR86, TRPC6, MT4, ABHD3, CENPQ, EDAR, LHFPL5, PRKAG3, CYP11A1, PCDH10, LYZ, MFAP3L, TRPV1, CYB5A, MINAR1, TMEFF1, ENTPD6, ESYT3, CCDC80, RPH3A, GJB1, GAMT, CD200R1, CLVS2, SUSD4, TBX5, GNG4, SDR42E2, SDSL, KCNK12, AMY2A, CELF3, CCDC3, NDST4, SEMA6B, CAMKK1, CLCF1, TGM4, DHCR7, ATP2A1, CBX7, CCL4, APOH, GDF5, HSD17B7, HSD17B1, DDHD1, SH2D2A, CAT, ATF3, VEGFD, MST1R, ACTN2, MYL1, MYOD1, FBP1, PDE8B, CFAP70, KLHL31, SYNPO2L, SPEG, THBS4, SLC16A10, TREM2, TTC9, MRPS30, DDIT4, NUSAP1, DRC11, KLF15, GALNT17, APOF, IKZF3, DRC8, EGF, GRM3, NCS1, RD3L, CCL17, PROC, CCR7, PTGS2, ARSI, KLHL32, OPRL1, THEMIS, S100A10, PCDH12, GFAP, SERPINA10, PDE6B, IYD, ITIH3, HNF4A, HOXD8, TRIM66, SAMD15, ADAMTS6, NOBOX, TRDN, NIBAN1, ADRA2A, IHH, KIF4A, RASAL1, COL8A2, NR0B1, GRB14, CENPP, ELMOD1, RNF144A, SCUBE1, LRGUK, CCK, HOXC8, XCL1, ASTN2, ASPH, GCNT4, SLC35F1, XK, KIF23, SHH, YJEFN3, GLP1R, PRKACA, QPRT, CCNB3, NDP, SGCZ, SIGIRR, GCK, TMEM26, ATP10B, ATP6V1C2, PLPP4, GGACT, ALB, CPN1, MAP7D2, IL1RAPL2, SQSTM1, EPCAM, CAMK1G, SCN9A, PAH, TNN, EDN1, AGXT, HES6, CA10, MYOT, ECT2, CARNS1, HFM1, SLC9A9, CLDN15, PLCXD3, LRRC52, TM6SF2, ACBD7, CD3E, UNC5C, RBM11, TMEM35B, PNLDC1, KCNC4, NECAB3, PROZ, IGFBP2, GZMM, KL, GLT8D2, ATCAY, APOA2, ENPEP, FANCI, PCSK9, ZBTB9, DHRS9, APOA1, AANAT, MYOM2, KLHL17, FOXM1, ABRA, SNN, SLC23A1, CYP7A1, FREM2, TEX30, CIB2, UNG, HRG, VIT, CORO6, PLEKHN1, SOX8, CDC20, RUNX3, MUSK, HOXB9, BAG3, LRRC15, C3, HSBP1L1, HPS5, ADAMTS1, LGMN, NEB, GART, FADS6, CDC42BPA, FHL2, TRHDE, C7, DDC, MUC1, FAM81A, CYSTM1, ITPRID1, SLN, RUNX2, FGG, LRRN2, EPB41L1, TMCC3, FSHR, SH2D1A, CFAP45, CRHR2, CYP2C8, GPR35, PAQR9, SPOCK3, ISLR2, SFRP5, FOXN4, TP63, NLGN1, RHOBTB1, UNC119, SH3BGRL, HGFAC, TNNI2, INSYN2B, UPP2, SCEL, AK5, F9, CTHRC1, DIO1, MRPS34, FJX1, CD6, SGTB, DCLK1, NUAK2, MASTL, SLA, RGCC, WNT16, PCP4L1, FAH, HABP2, FGFBP1, EHF, GBP7, PGLYRP2, MSX1, PGAP4, SCUBE2, LGALS2, COL14A1, PAPPA2, NTS, GPC4, SOAT1, XKRX, RSPO2, TMC3, TTC29, AQP12A, KNG1, KIF24, ADH6, CFC1B, HSD17B2, PRR33, FOXG1, MICA, PDE1A, TNNC2, ARHGAP19, ANGPTL4, SGK2, FMO4, PRIMA1, CYP24A1, PLIN4, VTN, FOXA1, F3, EMX2, KIF18B, IL1R2, DBNDD2, MLNR, UBE2C, ZNF804A, CD5, KCNAB1, E2F7, PTCHD4, SERPINA3, STMN1, F2, LRRTM4, EAF2, CFAP251, SMC2, ABHD2, ZMAT4, ITIH2, LDHA, MATN2, PTRHD1, ALDH1L2, DPYS, CREB3L3, AGTR1, ZC3H12D, KHK, DIO3, NPTX2, SLC8A3, CKAP2, KIF18A, KAZALD1, S1PR4, DNAH9, IRS1, IGSF10, LEAP2, B3GALT2, A2M, GDA, RSPO1, FBXO32, SLC2A2, HIP1R, SIGLEC1, KRT14, FGF16, MAP1A, NETO2, CNGB1, ADRB3, CPS1, MYLIP, EOMES, TBX22, TMEM158, TNFRSF13B, SLC7A7, PTPRO, RRM2, PRKAR2B, FOXE1, FLVCR2, DDO, KPNA2, NR1I3, RPL3L, HOXA10, ABCG1, PNPLA3, ISM1, SULT4A1, TENM1, PDK2, RANBP17, ELAVL4, RXFP1, CYP1A1, GNG13, SLC38A3, PCBD1, RCAN1, TMTC1, ATP2B2, SLC12A3, SORCS1, SLC30A10, SLC12A1, FGB, UCHL1, SERPINB2, ZAP70, OSGIN1, INHBB, SMOX, IP6K2, CTNND2, AGT, TNFSF4, RXFP3, MLIP, PBK, PLA2G12B, GPC3, VIL1, HAO1, UROC1, ACTC1, MFAP2, GRXCR1, NAMPT, BCHE, GADD45B, WNT2, CYP26A1, RAB20, SATB2, CLDN2, ATP8B3, CFAP99, A1CF, TCF24, SPAG4, F8, FAT2, VSTM5, CNTFR, WWC3, RIMS4, NRXN1, ELOVL6, NTMT2, UPB1, PROKR2, ZP1, STBD1, DHCR24, DIRAS1, ST8SIA5, DNAH7, PIPOX, KCNC2, NTNG2, CD9, NME5, HCN2, SOCS2, CALCA, SCN1A, COL6A6, FAM222A, MMEL1, F7, HPX, HGD, NUDT12, GJB3, ANKRD2, IDI1, ANKRD1, MTTP, PTPRZ1, METTL5, KCNA3, KCNK18, MGST1, YKT6, MYBL1, TMEM233, ALDH8A1, CRYAB, KMO, CLDN5, FAM20C, DACT2, IP6K3, LITAF, P2RY14, CHRNB4, EXO1, SCTR, TLE4, PRSS12, HS6ST3, GJD3, F10, BANK1, ATP9A, PDK4, SOX12, ARSD, GHRH, KAT2A, CXCR5, B3GALT1, SOCS1, EGR1, CHRM2, CD28, BLVRA, SPO11, STAT4, TINAG, SRPX, GPRC5A, MGAT5B, FANCC, GTSE1, MCOLN2, KNTC1, BCL11B, NIPAL4, NOS1, BORA, LAMP5, MYH7, TGM3, ADAMTSL3, ADGRA1, CYP3A7, ALPK1, UTP4, FBN1, GAS2L3, HAPLN1, GRM4, FAM180B, SLC1A1, LYPD6B, CHADL, CMBL, USP53, AGXT2, NHS, HTR6, SLA2, SLC26A4, TRAIP, SCN5A, XPNPEP2, NSDHL, NR4A2, ENKUR, RHOF, ABHD5, CKS2, NMU, GDF10, LOXL2, PLP1, CRABP2, GREB1L, DNASE1, SULF1, NDC80, ZBTB7B, SRPX2, MRC2, PPL, SSTR5, BATF3, DTL, EMILIN3, MC5R, LRRC7, GSTZ1, ERCC6L, AGBL2, KCNK17, XIRP1, FGFRL1, MYPN, FGF13, PLEKHD1, PAK1, LRRN3, SIRT5, DNAH10, MLPH, SLC1A3, NOTUM, CAPN13, ANKS4B, ACSL6, SH3YL1, TIMP4, CDCA3, DDAH1, RASL11A, COL5A1, HMOX1, PLXNA4, CLSTN2, CHST8, CRTAC1, NCAM2, KNSTRN, CCKBR, CD8B, ASPN, DNAJA4, SLC13A3, IL15, COQ10B, ADAMTSL2, FAM180A, ANGPTL1, USP2, PWP2, PMEL, ABHD12B, SETD9, USH2A, KIF2C, ST14, WDHD1, DGKD, GPR37, CLDN19, DOC2B, SHROOM1, GLIS1, SRL, SPAG5, LRATD1, ISOC1, CD24, RNF186, UACA, DNAJB1, HMGCS2, MMP1, CMYA5, POLD2, GFRA3, SERPINA1, TNFRSF6B, CCDC70, SOX17, CCL19, TBC1D9, PLEK2, NOG, B4GALNT4, NCAPH2, CENPF, GATM, DNAJC22, EVL, SMPDL3A, ARSL, PLEKHG4, LHCGR, TDP2, BCL2L14, SPRY4, CCDC102B, RAD21L1, SCN4A, TMEM184A, VWA5A, PRXL2A, PARM1, FHOD3, PTN, ALDH1A2, ASPM, BUB1, AQP11, IGSF5, SH3GL3, MXD3, SOX21, COL23A1, CEP55, BRINP3, STARD5, TRIM29, KCNV1, DOK2, LRIT1, PITPNM2, GAS2L2, SERPINB10, SPNS3, DNTT, MELK, LAMC3, PFKM, MAB21L1, GKN2, CALN1, TNC, CST7, PSAT1, GLRX, TNFRSF8, SPP2, SLC9B2, GABRA2, PLK1, APLN, CAPN14, USP18, MBL2, DGUOK, HS3ST6, PATJ, FCGBP, IGSF3, PADI3, LRRC66, SH3BGR, MAP7, NSUN3, TRNP1, LAMB3, C6, FABP3, TBC1D8, PLAC8L1, NARF, ADAMTS8, NR0B2, LACTBL1, MTBP, PCDHA3, MTUS2, LNP1, NOCT, PAMR1, SERPINB5, PSD2, EPHA4, ASS1, CES1, CEBPD, TULP1, SACK1D, MYCL, DLX3, INA, COL4A4, GRIA1, FGD3, AOC1, COQ8A, TAFA2, CA3, GREM2, INPP5J, KIF20A, ZP3, LGR5, FKBP10, HPD, SLCO1B1, IL17RD, AQP5, TTPA, MAP3K7CL, NEDD9, ADAMTS18, ANXA13, HS3ST5, COL8A1, RORC, VILL, IFNLR1, IL13RA2, MDK, PCDHAC2, TLCD2, STOML3, SREBF2, OTOF, SLC16A12, IGDCC3, SVEP1, CD200R1L, CTLA4, PLIN5, CADM3, RNF122, TEKT4, SPIRE2, HAGH, GJA9, BPHL, SERPINA9, AMBP, AJAP1, CFAP144, IGDCC4, FBP2, COL1A2, SORL1, EGR4, SHCBP1, SERINC2, IL21R, TENT5C, CNDP1, SLCO1A2, SLC24A2, F13B, HSPH1, DOK7, ANLN, PLG, PLA2G3, CDYL2, PCDH7, DNER, WNT2B, CPXM2, HAO2, CHSY3, APOA4, TDRD6, KCNK2, IDO2, MAPK8IP1, NME4, SPINK5, TF, TFAP2E, DLGAP3, KNL1, MYOZ1, PNPLA1, HOXC5, CCL5, PLIN2, CNTN3, COL4A3, MYC, CNTNAP5, NIM1K, SLC37A2, INHBE, TTC36, CACNB4, EPHA10, ACTA1, GRHPR, RSPO4, CHSY1, FSCN2, RIPPLY3, AFF3, FOXO6, SLC35F4, MASP1, FGF12, ENTPD3, GRID2, GJB5, APOLD1, SMOC1, PSPH, TMEM72, RASD1, SLBP, AURKA, HPGD, GC, S100A9, MYADML2, CASQ2, TOX, PDE1B, MALL, DLGAP2, RHPN2, DHRS11, TMEFF2, CENPW, TPX2, PITX1, UPK3A, CWH43, ACACB, MOV10L1, XDH, MFSD2B, SERPINC1, GABRD, CGREF1, MYBPH, TLCD3A, CCDC92, RASSF7, ENPP3, CAVIN4, ICOS, STK32A, SLC25A47, NDEL1, LYPD6, SDC1, FTCD, IRX4, GABRA4, ADORA3, F2RL1, MUC13, SLITRK3, CBLN2, JCHAIN, AMER2, GDPD2, GALR2, LSS, XRCC4, AMPD1, LEF1, DPEP1, BEND7, PODXL2, ITIH6, MAP2K6, IGFBP5, FOXD1, INSC, DLK1, UBE3D, ABCA1, SLC1A6, SLC51B, ARID5A, ADPRHL1, TGM2, CLCNKB, RACGAP1, CHAC1, CENPV, SAMD14, NR1H4, FKBP5, ANGPTL3, SPIC, DRP2, CFI, PCDHA12, PRSS23, SLC38A4, TDRD12, LECT2, LRRN1, EPB41L4B, PIM3, NIN, NRAP, COL1A1, NFASC, DOCK3, CACNG7, TCHH, C8B, CBLN1, GABRR2, GRIK4, COL2A1, HOXC6, GPER1, FBLIM1, ADGB, XCR1, DIO2, SLITRK4, PPP1R3A, PHGDH, TM4SF4, OSTN, OR5AS1, PTHLH, CADPS, GSDMA, SLAIN1, CDH17, CPB2, CDO1, TACR1, GFRA4, MYB, CPAP, AHRR, SERPIND1, RANBP3L, CISH, PPA1, NGEF, MAPK10, HAAO, FRMPD3, SSTR3, HTR1D, PRELP, KIF1A, GRIK1, PDE4A, SLC6A6, TTC8, TMEM37, CACNA1S, NEK2, IRX2, KIF14, BRCA1, CYP27A1, TMEM182, DNAAF11, EML5, PRPS2, SREBF1, KRT7, JAK3, LRRC4C, CELF5, TUBB2B, MAMDC4, ARTN, APOB, SALL4, SLC4A4, GINS1, EPHX4, AOAH, APOC3, CDH20, FST, IGLL1, ENTPD8, PCDHA7, ITGB6, ETNPPL, NKX3-1, C5, IGFALS, SELENOM, NTRK2, GATA4, PLCL1, SLC15A1, CACNG1, MAPK8IP3, AMER3, PLSCR5, SEZ6L, STK31, CITED2, HAL, RYR2, C1QTNF12, EXTL3, MYT1L, CHST4, LNX1, MMP27, ZBTB16, SYT1, SERPINA4, ZFAND5, CAPN9, FANCD2, CD38, KCNK15, ARMC3, TMEM82, SLC6A12, CRHBP, CHGB, RRAD, HCN1, TMOD4, PIF1, TAT, H3C1, TOM1L1, IGFN1, CRP, NT5C3B, ZBTB7C, ACAN, ORM1, SKA3, SAMD12, GADL1, MAT1A, USP35, HTR3A, LPIN1, C8A, SALL1, AOX1, IGFBP1, IL22RA2, GPR139, DRD4, ACTBL2, DPF3, SLC25A42, GPT2, BUB1B, ELFN1, TMPRSS6, P3H2, PAPPA, CAPN3, FETUB, DEPDC1B, FASN, CXCL14, PARPBP, FGA, AGMO, KPNA7, THRB, CCR8, TMEM117, PTTG1, MID2, ERBB4, B3GNT5, MEOX1, CENPE, NT5DC3, BCAT1, ENPP2, HTR1A, MSTN, HOXC9, BDKRB1, CYP17A1, LTBP2, NPAS3, TNNT3, NDRG4, PACSIN1, HOXB3, ASPG, LRP1B, NPTX1, TNFSF8, EEF1A2, TIFA, CENPI, GPR25, PTPRU, TMEM121, CMPK2, SHQ1, LOX, TECRL, FER1L6, RP1, ADAMTS2, FSTL5, OTUD7A, CKMT2, SLC17A8, TDO2, CCL28, RUMY1, MATN3, FRZB, LIMCH1, HSPB7, NR4A3, HSPA5, KIF15, TTR, WIF1, ELN, STEAP4, NACAD, ERICH5, FNDC1, STEAP3, SQLE, PAX5, LGALS1, SLCO5A1, CREB3L1, MCRIP2, GLDN, BRINP1, C1QL2, MYLK2, STX19, ADGRG4, CIT, UGP2, FLT3, SH2D4B, HSD3B7, RET, DNAH5, SDC4, MMD2, THBS1, RHOB, SLC15A2, ACSM5, ENTPD2, TDRKH, TYRP1, PKIA, CDK1, MEGF6, ELOVL2, AHSG, FMO3, SNX22, EXOC3L4, GRP, DHX58, MSC, HSPA2, HTR7, RAB38, ITGBL1, LIPC, MKI67, ANKDD1B, ADH1C, GABRP, MAB21L2, KCNG1, MOGAT2, TRARG1, PCDHA2, CDH1, TSNAXIP1, TNNI3K, NPPB, MDGA2, ADRA2C, MSX2, FADS2, NSMCE3, EIF4EBP1, DGAT2, CIP2A, ECM1, TUBB2A, TNNC1, SERPINA5, FGF22, CFAP44, GFRA2, TMEM63C, MYH15, PIGR, FFAR4, ZNF488, CORIN, CCNB2, NXPH2, LRTM2, HIF3A, WDR64, SDC3, FABP7, ZDHHC22, ACKR4, EPHA1, CENPL, KERA, CD59, ADGRB3, PPP2R2C, SRRM4, GOLPH3L, FBXL12, OTUD1, HSPA12B, DUSP5, NTSR1, NTM, CFAP100, MZB1, HOXC4, PLK2, HOXA9, P2RX2, SORCS2, ADAMTS15, ABCG8, LZTS3, HTR4, EPHX1, ACP3, BBOX1, TOP2A, ANXA8, FOXA2, MPC1, FAIM2, MYO1H, CHIA, PAK6, NT5DC2, RGS17, HMCN1, ITK, INSIG1, UBASH3A, SLAMF1, PRKAG1, MSMO1, P2RY8, RHOBTB3, NUF2, EGR2, RBM20, SLC35D3, SERPINF2, GPR132, LMOD3, MAPK6, DNA2, R3HDML, PLPP1, ATP7B, SLC51A, CDC45, INSM2, FNBP1, IRF4, ACE, SPC25, GALNT15, TAP1, SHC4, MEGF11, IGF2BP1, PHYH, GCNT1, ADAM19, MT3, COL27A1, CRLF1, ALDOB, TUBA3E, BHLHA15, OPCML, DUSP28, GCHFR, PPARG, MAP1LC3C, HPS4, HERPUD1, EYA4, CDHR2, ADTRP, WNT11, SCRN1, KLHL30, CHRDL2, FOSL2, COCH, ADAMTS17, GREM1, TUBA1C, ABCA12, LAMA2, ERI2, BCL6, GRIA3, ACHE, ACVR1B, PPP1R3C, CKM, POU2AF1, HMMR, NKX2-3, FAT3, PLLP, CYP4F22, HASPIN, COL11A1, MYOM3, TENM4, POR, FBLN5, DSCAML1, GPNMB, ABCG4, RGN, PASK, GPR146, KCNJ5, AMN

Column: Table_5.XLS-HD_fat-VS-HN_fat_DEGseq_Method-Symbol
Caption: genes were downregulated in fat between ND chicken and NN chicken (Figure 3A and **Supplementary File 5**)  The genes list of scatter plot of DEGs between ND and NN chicken in the fat  Click here for additional data file
Genes (777): AFF3, SERPINB10, EPHA4, COL2A1, TOM1L1, MUC1, DRP2, IFNLR1, FAM81A, ZDHHC22, GSTA3, RCAN1, CRHBP, SOCS2, ABHD3, SLN, SMOX, GPC3, PLEKHG4, NKX3-1, PRIMA1, TNFSF8, SLA2, SRPX2, EOMES, CBLN1, SLC35F1, NTN1, CENPV, RASL11A, PTPRO, MMEL1, DLK1, SDC3, PRKAG3, ZP1, TULP1, ATP2B2, ASPG, GPR139, KLHL31, NWD2, MGST1, EPHX4, ATP10B, BRINP3, PRKAG1, SLC9A9, IL13RA2, ACBD7, TTC29, MYOZ1, INSC, NT5C3B, LRRC15, WFIKKN2, RNF144A, TRPC6, PADI3, AGBL2, SCUBE1, NUAK2, GAS2L2, NSUN3, PLIN4, SNX22, SLC16A10, MCOLN2, FBXO32, NDST4, PCDHA12, LIPC, ARSI, PLIN2, ATP2A1, UTP4, PIM3, ERBB4, TNNC1, PLP1, XIRP1, MYOD1, BANK1, ADAMTS6, KIF24, SLC8A3, CD3E, SYNPO2L, ACTC1, ESYT3, PPP1R3A, CORO6, TFAP2E, FOXE1, DTL, PAPSS2, MICA, SOCS1, RUNX2, DUSP5, NPTX1, GRB10, NIM1K, MATN3, SFRP5, HSD17B7, EYA4, TTC8, PITPNM2, SVEP1, DNTT, WNT2B, C1QL2, MYOM2, HPS5, NTS, P2RX2, PTCHD4, MZB1, GRIA1, SORCS1, BATF3, SLAMF1, MEOX1, STAT4, HAL, MAMDC4, NDEL1, CELF3, EMX2, ITGBL1, MYOM3, CISH, AGXT2, THBS4, GFRA4, GADD45B, CYP11A1, MAPK6, C8B, F10, MYOT, RHOBTB3, TAP1, LCN8, SLC6A6, CD8B, UACA, DOCK3, TRDN, YKT6, ITGB6, PCDHA7, DGKD, LDHA, OTOF, KRT14, SLC12A3, LSS, EVL, CD24, DOK7, ANXA8, IKZF3, BRINP1, IRX4, SH3YL1, ANKS4B, CFAP99, BCHE, IRF4, KCNK15, SLC9B2, PATJ, NXPH2, TREM2, CHRNB4, GDPD2, INSYN2B, COL11A1, TDP2, IL21R, TEX30, SDC4, MYCL, GDF10, CEBPD, UBASH3A, SREBF1, GRP, ACSL6, APOA1, TMTC1, GTSF1, CMYA5, FAM20C, TMEM37, ZNF804A, KCNK2, BCL11B, PDK4, GREM2, IGFALS, IGDCC4, USP35, RPL3L, ADAMTS8, NPTX2, XCR1, TNNI3K, RIMS4, FER1L6, MAP2K6, EPB41L4B, CD200R1, RIPPLY3, AGTR1, DNAJA4, CCDC70, SRPX, MSTN, R3HDML, AQP11, COL6A6, MPC1, NTMT2, CPN1, KCNK12, SMOC1, KLHL30, MUSK, LPIN1, FLT3, PWP2, LEF1, FGD3, CFAP70, CHST8, CARNS1, SPO11, IP6K2, MASP1, CTHRC1, CITED2, RHOBTB1, CDH17, NGEF, SIRT5, SMPDL3A, KCNA3, DGAT2, LYPD6B, KCNV1, HSPH1, DOK2, LHFPL5, CNTNAP5, INSIG1, WNT11, TNFRSF8, CYSTM1, CD6, PDE1B, ISM1, CKM, GREB1L, ADGRA1, MLIP, SERPINF2, HERPUD1, POR, ABCG1, CCL4, NCAM2, LRATD1, DNAH7, CNTFR, MYO1H, CLDN19, HMCN1, SPIRE2, RAD21L1, CD9, SOX8, ENKUR, APOF, ANKDD1B, GRIA3, TOX, STOML3, FBP2, AHRR, FCGBP, DDHD1, GRM4, RXFP3, VILL, GLRX, NT5DC2, EPHX1, CNTN3, MEGF11, ZBTB16, COL4A4, HTR6, GPER1, VWA5A, RET, RD3L, GADL1, SLITRK3, SERPINA1, ABHD2, SLC1A1, CADPS, HTR7, CYP4V2, EHF, XRCC4, WIF1, MYPN, RUNX3, GNG13, PCDHAC2, DCLK1, CA3, USP2, PARM1, FOSL2, ICOS, PKIA, ACVR1B, LGMN, B3GNT5, NFASC, FRZB, HSBP1L1, DRD3, NEDD9, SEMA6B, MYH7, ZBTB7C, FABP7, SLA, SCD, CFC1B, XKRX, SAMD12, OLFML2B, CAMK1G, LRTM2, ADRA2A, FOXN4, ITPRID1, SDC1, GABRA2, CFAP44, SLC35F4, TMCC3, UNG, SQLE, NCS1, CACNG1, PCDH7, KCNK17, ELFN1, CCL17, SRL, ABCA1, DHCR24, WNT16, MT4, MYBPC2, SH2D1B, GFRA3, TENM1, GRID2, CRYAB, PLPPR5, POLD2, TDRKH, IGLL1, EPHA1, USH2A, EML5, FLVCR2, ANKRD2, DNASE1, CHAC1, FGFRL1, DIO3, DNAJB1, PLEKHN1, C6, CTLA4, PRELP, UPP2, SQSTM1, SLC37A2, CKMT2, MMP1, FADS2, DRC8, PCDH10, OPRL1, FANCC, SCRN1, CD200R1L, FOXD1, MFAP2, DNAH5, KIF1A, HPGD, RXFP1, SPEG, PAK1, CFAP144, PNPLA1, VIL1, CAPN9, NOCT, NAMPT, MAP1LC3C, FKBP5, OTUD7A, LRRC7, ALDOB, SH2D4B, SHROOM1, PTPRZ1, SCN5A, PRSS12, ACTBL2, CD38, MYT1L, ADAMTS18, TNN, SERINC2, TSNAXIP1, DRD4, RASSF7, CDYL2, KCNK18, POU2AF1, PPP1R3C, SDR42E2, RAB38, PDE8B, IGF2BP1, USP53, HSD17B2, RRAD, MYBPH, COL23A1, ITIH6, LNX1, MT3, SLC25A47, MYLK2, FJX1, A2M, TNNC2, NARF, OTUD1, BCAT1, KLHL17, RBM11, TMOD4, GBP7, TEKT4, PRKAR2B, TLCD3A, STBD1, CRISPLD2, XK, PNPLA3, LYPD6, CCL28, NME5, NR0B2, SULT4A1, NOS1, CCR7, GABRA4, CRABP2, SPOCK3, RSPO2, PTN, LGALS1, NEB, SCN1A, ARID5A, ADTRP, CAPN13, ACTN2, ZFAND5, DOC2B, CLSTN2, CALN1, FREM2, SCUBE2, PACSIN1, SOAT1, CHSY1, RAB20, ACTA1, OSTN, GPC4, CCDC80, CFAP45, GKN2, TNFRSF6B, PAPPA, ENTPD3, PODXL2, PLPP1, PLSCR5, DDO, PROKR2, FNBP1, AMY2A, HTR1A, LMOD3, PLCXD3, SORL1, UNC119, BLVRA, B3GALT2, CAPN3, GPR35, EXTL3, PCSK9, MFSD2B, SPRY4, FOXC2, PRR33, STEAP4, CRHR2, SPIC, THBS1, ZC3H12D, PTGS2, SCN4A, F8, CAT, MMD2, GABRD, NOBOX, PLPP4, MATN2, CHGB, GALNT17, STEAP3, STARD5, NSDHL, ABRA, AJAP1, P3H2, PLA2G3, SLC1A6, RNF122, COQ10B, EPHA10, SLC35D3, IP6K3, GPR132, PLCL1, STC2, TDRD6, HSPA2, FAT3, CAMKK1, CALCA, KAT2A, FAM222A, TNFSF4, MSX1, MYB, ZAP70, NECAB3, MAPK8IP3, SLC7A7, MYC, FAM180B, SLAIN1, FOXG1, CDK15, CNDP1, TENT5C, SCN9A, CD59, SNN, LIMCH1, GLP1R, TMEM182, LHX5, CACNB4, MID2, UNC5C, PPL, HMOX1, TCF24, FAM180A, NUDT12, PGAP4, LAMC3, CLDN2, TRARG1, SATB2, UGP2, RORC, TF, TGM4, CAPN14, IGFBP2, CAVIN4, ALPK1, PM20D2, UCHL1, TRNP1, CORIN, RPH3A, GHRH, DPF3, DLGAP2, TNNI2, SH3GL3, EEF1A2, EMILIN3, DDIT4, ADGB, PNLDC1, SH2D2A, SLITRK4, PLLP, SH3BGR, GRXCR1, BAG3, NTNG2, PDE6B, GPR37, ADGRB3, HSPB7, TACR1, NTSR1, PAK6, ACACB, ACKR4, ATP8B3, ADRB3, KCNC2, HES6, LRIT1, ACAN, TNC, MAP1A, ASPN, ISLR2, CST7, SCTR, DENND2D, VIT, SSTR5, TLCD2, CYB5A, SEZ6L, SOX12, NOG, CMBL, ENPP2, CCDC102B, EAF2, NTM, RBM20, MAPK8IP1, CD5, SLC30A10, THEMIS, S1PR4, CDC42BPA, C1QTNF12, DHX58, SSTR3, BCL6, LRRC4C, COQ8A, FST, TNNT3, LITAF, GPR146, CYP4F22, PFKM, ITK, RGCC, ADPRHL1, COL4A3, P2RY8, FSCN2, NR0B1, METTL5, TTC9, NRAP, ARSL, ENTPD6, CCDC92, SH2D1A, GSDMA, FSTL5, GJA9, DLX3, PLAC8L1, TMEM72, MRPS30, NMU, IGFN1, MEGF6, MC5R, KLHL32, ADAMTS17, CXCL14, GABRP, DIRAS1, CADM3, CLVS2, INHBB, CLDN5, TMEFF2, CASQ2, HTR1D, LGALS2, KCNJ5, SYT1, MYL1, MXD3, HSPA5, IL22RA2, AK5, EPB41L1, GZMM, MINAR1, FMO3, FABP3, GDF5, IL1R2, ELMOD1, SMURF2, GJD3, MST1R, ABHD5, MYADML2, CMPK2, DPYS, SLC24A2, ZBTB9, ISOC1, RASD1, WDR86, HPD, AOAH, DLGAP3, RP1, LRRTM4, RSPO4, SORCS2, ZNF488, ZMAT4, JAK3, GALNT15, ANXA13, GRIK1, ITIH2, HASPIN, CCR8, TRIM29, HOXC4, LGR5, RSPO1
